Gene lists read by software from the paper's tables and supplementary files (Rummagene). Names were converted to human gene symbols, whatever the organism studied; row order is not kept.

Genes (6): CYP2B6, CYP2C19, CYP2C9, CYP2D6, CYP3A5, TPMT
Column: CTS-17-e13911.nxml-TABLE_1-Gene

Paper: PMC11315677
